Paper: PMC5312160
Source: Rummagene, which extracts columns of genes from supplementary tables. Genes are given as human symbols even where the study used another organism, and not in the table's order.

Column: oncotarget-07-59589-s004.xls-Tabelle1-Supplementary_Table_4
Caption: counts per million (cpm) in each experiment. This prioritization yielded 121 direct miR-375 targets (**Supplementary Table S4**)
Genes (105): AASDH, ABHD15, ADPRM, ALKBH4, ANKEF1, APLP1, ARHGAP19, ATPAF2, BCAM, BCAS4, BRF2, C1orf50, CARD8, CBX7, CBY1, CCDC32, CDKL5, CDS1, CENPP, CEP128, CEP68, CEP78, CHIC1, CNTNAP1, CTH, CYP51A1, DBR1, DCUN1D2, DLG2, DNM1, EEF1E1, EFHC1, EML1, EREG, FAM161B, GLCCI1, HARBI1, HAUS3, ICA1L, IFT43, IGFBP5, KATNA1, LYPD1, MAN2C1, MAP1S, MAP3K7CL, MCC, MVP, NBEAL1, NINL, NPRL2, NR3C2, NSMCE4A, OPHN1, PAAF1, PCYOX1, PIGB, PLS1, PLXND1, PROSER1, PTPMT1, PWP2, QTGAL, RAP1GDS1, RBL1, RITA1, RWDD4, SCAND3, SEMA3B, SEPTIN5, SHQ1, SIAH1, SLC23A2, SOX7, SPC25, STAU2, SUSD3, TADA2A, TBCK, TDRD3, TENT5B, TESK2, TIMM8A, TMEM121, TMEM131L, TMEM170A, TMEM92, TNS4, TSFM, ULK4, VGLL3, VSIR, ZDHHC13, ZNF226, ZNF443, ZNF45, ZNF552, ZNF594, ZNF618, ZNF688, ZNF696, ZNF780A, ZNF782, ZNF81, ZSCAN12
